Paper: PMC12501983
Source: Rummagene, which extracts columns of genes from supplementary tables. Genes are given as human symbols even where the study used another organism, and not in the table's order.

Column: Table_1.XLSX-Table_S1_ACD-Table_S1_Differential_expression_analysis_results_after_comparing_TP1_and_TP2_in_the_age-related_cognitive_disorders_ADC_cohort
Genes (549): ABCF1, ACKR2, ACKR3, ACOX1, ACSL1, ACSL3, ACSL4, ACVR1, ADAR, ADGRE5, ADGRG3, ADORA2A, AHR, AIF1, AIM2, AKT1, AKT2, ALAS1, ALOX12, ALOX15, ALOX5, ALOX5AP, ALPK1, ALPL, ANPEP, AP1G1, AP1M1, AP1S2, APBB1IP, APOBEC3G, APOL6, APP, ARRB2, ATF2, ATF4, ATF6, ATG10, ATG12, ATG13, ATG3, ATG4A, ATG7, ATM, ATP6AP2, ATP6V0D1, ATP6V1B2, BATF, BCL2, BCL2L1, BCL3, BCL6, BCR, BDKRB1, BDKRB2, BECN1, BNIP3, BPI, BST2, C1QBP, C3, C3AR1, C5AR1, CALM1, CAP1, CARD16, CASP1, CASP10, CASP3, CASP4, CASP5, CASP8, CBFB, CBL, CBLB, CCL16, CCL17, CCL18, CCL2, CCL20, CCL22, CCL24, CCL28, CCL7, CCNC, CCR1, CCR2, CCR3, CCR6, CCRL2, CD14, CD274, CD276, CD3G, CD4, CD44, CD59, CD68, CD69, CD81, CD86, CDH1, CEACAM3, CEBPB, CFLAR, CGAS, CHUK, CR1, CREBBP, CRK, CSF1, CSF1R, CSF2RA, CSF2RB, CSF3R, CTSA, CTSL, CTSS, CTSZ, CUL1, CXCL1, CXCL10, CXCL16, CXCL17, CXCL2, CXCL3, CXCL5, CXCL6, CXCL8, CXCL9, CXCR1, CXCR2, CXCR4, CYSTM1, DDAH2, DDIT3, DDOST, DDX5, DEFA4, DERL1, DIABLO, DNAJA2, DTX3L, DYSF, EGLN1, EIF2AK2, EIF2AK3, EIF3F, ENTPD1, EVL, F5, FAS, FCAR, FCGR2A, FCGRT, FGR, FOS, FOXO1, FPR1, FPR2, FURIN, GAB2, GADD45B, GBA1, GCA, GK, GLA, GLB1, GNS, GPX7, GSK3B, GUSB, GZMB, HCK, HCST, HERC5, HK3, HLA-A, HLA-B, HLA-C, HLA-DMA, HLA-DPA1, HLA-DPB1, HLA-DQA1, HLA-DQB1, HLA-DRA, HLA-E, HLX, HMGB1, HMOX1, HPGD, HPRT1, HSD11B1, HSP90AA1, HSP90AB1, HSP90B1, ICAM3, ICOSLG, IDO1, IFI16, IFI27, IFI35, IFI44, IFI6, IFIH1, IFIT1, IFIT2, IFIT3, IFITM1, IFITM2, IFITM3, IFNAR1, IFNAR2, IFNGR2, IKBKB, IKBKG, IL10, IL10RA, IL10RB, IL12A, IL13RA1, IL16, IL17C, IL17RA, IL17RC, IL17RD, IL18, IL18R1, IL18RAP, IL19, IL1A, IL1B, IL1R1, IL1R2, IL1RAP, IL1RN, IL20, IL20RB, IL22, IL22RA1, IL23A, IL27RA, IL2RG, IL32, IL33R, IL34, IL36A, IL36B, IL36G, IL36R, IL36RN, IL38, IL4R, IL6, IL6R, IL6ST, IL7, IL7R, IL9R, IRAK1, IRAK3, IRAK4, IRF1, IRF3, IRF4, IRF7, IRF9, ISG15, ITGAL, ITGAM, ITGAX, ITGB2, ITGB7, ITPR3, JAK1, JAK2, JAK3, JAML, JUN, JUNB, KDM6B, KLRK1, KPNB1, KRAS, LAMP1, LAMP2, LAMP3, LANCL1, LAT2, LCN2, LCP1, LCP2, LDHB, LGALS3, LIF, LILRA3, LILRA5, LILRA6, LILRB2, LIMK2, LITAF, LRG1, LRRK2, LTA4H, LTB, LTBR, LTF, LYN, MAF, MAFB, MAP1LC3A, MAP2K2, MAP2K3, MAP2K4, MAP2K7, MAP3K1, MAP3K3, MAP3K5, MAP3K7, MAP3K8, MAPK1, MAPK13, MAPK14, MAPK8, MAPK9, MAPKAPK2, MARCKS, MARCO, MAVS, MCL1, MDFIC, MEFV, MGAM, MIF, MKNK1, MLKL, MME, MRPS7, MS4A1, MSRA, MT2A, MTOR, MVP, MX1, MYD88, NAE1, NAMPT, NCF1, NCF2, NCF4, NCR1, NDUFS8, NEU1, NFAT5, NFATC1, NFATC2, NFATC3, NFE2L2, NFKB1, NFKB2, NGLY1, NLRC4, NLRC5, NLRP1, NLRP3, NMT1, NOD2, NOS2, NOTCH1, NPC2, NRAS, NRDE2, OAS1, OAS2, OAS3, OASL, OAZ1, OS9, OSM, P2RX7, PAK1, PANX1, PARP1, PARP9, PDHB, PECAM1, PELI1, PELI2, PFKFB3, PIK3C3, PIK3CA, PIK3CB, PIK3CD, PIK3CG, PIK3R4, PIK3R5, PIK3R6, PLAT, PLAU, PLAUR, PLCG1, PLCG2, PLEK, PLEKHA1, PLIN4, PPIA, PRCP, PRDM1, PRKCD, PRKCSH, PSAP, PSEN1, PSMB10, PSMB8, PSMB9, PTGER4, PTGS2, PTK2B, PTPN6, PTPRC, PXN, PYCARD, RAB31, RAB5C, RAB7A, RAC2, RACK1, RAF1, RASGRP1, RASGRP4, RB1CC1, RBCK1, RBPJ, REL, RELA, RELB, RGMA, RHOG, RIGI, RIPK1, RIPK2, RIPK3, RNASEL, RNF114, RNF135, RNF31, RPS6KA1, RPS6KA3, RPS6KB1, RSAD2, RUNX3, S100A12, SAMHD1, SCARB2, SDHA, SELENOS, SELL, SEM1, SERPINA1, SIGIRR, SIGLEC5, SIRPA, SLC11A1, SLC2A3, SMAD3, SMAD4, SMAD5, SOCS1, SOCS3, SOD1, SOD2, SORT1, SP1, SP100, SPI1, SSR1, STAT1, STAT2, STAT3, STAT5A, STAT5B, STAT6, STING1, STRAP, STT3B, SUGT1, SYK, TAB2, TANK, TAP1, TAP2, TBK1, TBP, TBXAS1, TCIRG1, TGFB1, TGFB2, TGFBR2, THBS1, THOP1, TIFA, TIMP2, TLN1, TLR1, TLR2, TLR4, TLR5, TLR6, TLR8, TLR9, TMEM140, TMPRSS2, TNF, TNFRSF10B, TNFRSF1A, TNFRSF9, TNFSF10, TNFSF13B, TNFSF9, TOLLIP, TPP1, TRAF2, TRAF3, TRAF6, TRAM1, TRIM21, TRIM22, TRIM25, TRIM33, TRIM56, TRIM6, TXN, TXNIP, TYK2, TYROBP, UBA52, UBE2L6, UBE2N, ULK1, VAMP3, VEGFA, VRK3, VSIR, VWF, WAS, WIPI1, XBP1, XCR1, YWHAQ, ZBP1

Column: Table_1.XLSX-Table_S1_Controls-Table_S1_Differential_expression_analysis_results_after_comparing_TP1_and_TP2_in_the_control_cohort
Genes (650): ABCF1, ACKR2, ACKR3, ACOX1, ACSL1, ACSL3, ACSL4, ACVR1, ADAR, ADGRE5, ADGRG3, ADORA2A, AHR, AIF1, AIM2, AKT1, AKT2, AKT3, ALAS1, ALOX12, ALOX5, ALOX5AP, ALPK1, ALPL, ANPEP, AP1G1, AP1M1, AP1S2, APBB1IP, APEX1, APOBEC3G, APOL6, APP, ARRB2, ATF2, ATF4, ATF6, ATG10, ATG12, ATG13, ATG3, ATG4A, ATG7, ATM, ATP6AP2, ATP6V0D1, ATP6V1B2, BATF, BCL2, BCL2L1, BCL3, BCL6, BCR, BDKRB1, BDKRB2, BECN1, BNIP3, BPI, BST2, C1QBP, C3, C3AR1, C5AR1, CALM1, CAP1, CARD11, CARD16, CASP1, CASP10, CASP3, CASP4, CASP5, CASP8, CBFB, CBL, CBLB, CCL13, CCL14, CCL17, CCL18, CCL19, CCL2, CCL20, CCL22, CCL24, CCL25, CCL28, CCL5, CCL7, CCL8, CCNC, CCR1, CCR2, CCR3, CCR5, CCR6, CCR7, CCRL2, CD14, CD163, CD209, CD22, CD27, CD274, CD276, CD28, CD36, CD38, CD3D, CD3E, CD3G, CD4, CD40, CD44, CD59, CD68, CD69, CD70, CD79A, CD80, CD81, CD84, CD86, CD8A, CDH1, CDK4, CEACAM3, CEBPB, CFLAR, CGAS, CHUK, CR1, CREBBP, CRK, CSF1, CSF1R, CSF2, CSF2RA, CSF2RB, CSF3, CSF3R, CTLA4, CTSA, CTSG, CTSL, CTSS, CTSW, CTSZ, CUL1, CX3CR1, CXCL1, CXCL10, CXCL11, CXCL13, CXCL16, CXCL17, CXCL2, CXCL3, CXCL5, CXCL6, CXCL8, CXCL9, CXCR1, CXCR2, CXCR3, CXCR4, CXCR6, CYSTM1, DDAH2, DDIT3, DDOST, DDX5, DEFA4, DERL1, DHX58, DIABLO, DNAJA2, DNAJC10, DTX3L, DYSF, EGLN1, EIF2AK2, EIF2AK3, EIF3F, ENTPD1, ETS1, EVL, F5, FAS, FASLG, FBXO6, FCAR, FCGR2A, FCGRT, FGR, FOS, FOXO1, FPR1, FPR2, FURIN, FYN, GAB2, GADD45B, GBA1, GCA, GK, GLA, GLB1, GNLY, GNS, GPX7, GSK3B, GUSB, GZMA, GZMB, GZMH, HAMP, HAVCR2, HCK, HCST, HDC, HERC5, HK3, HLA-A, HLA-B, HLA-C, HLA-DMA, HLA-DMB, HLA-DOB, HLA-DPA1, HLA-DPB1, HLA-DQA1, HLA-DQB1, HLA-DRA, HLA-E, HLX, HMGB1, HMOX1, HPGD, HPRT1, HSD11B1, HSP90AA1, HSP90AB1, HSP90B1, ICAM3, ICOSLG, IDO1, IFI16, IFI27, IFI35, IFI44, IFI6, IFIH1, IFIT1, IFIT2, IFIT3, IFITM1, IFITM2, IFITM3, IFNA2, IFNA6, IFNAR1, IFNAR2, IFNB1, IFNG, IFNGR2, IFNK, IFNL1, IFNL4, IFNLR1, IFNW1, IKBKB, IKBKE, IKBKG, IL10, IL10RA, IL10RB, IL12A, IL12RB1, IL12RB2, IL13, IL13RA1, IL15, IL15RA, IL16, IL17C, IL17RA, IL17RC, IL17RD, IL18, IL18BP, IL18R1, IL18RAP, IL19, IL1A, IL1B, IL1R1, IL1R2, IL1RAP, IL1RN, IL20, IL20RB, IL22RA1, IL23A, IL23R, IL27, IL2RA, IL2RB, IL2RG, IL3, IL31RA, IL32, IL33R, IL34, IL36A, IL36B, IL36G, IL36R, IL36RN, IL38, IL3RA, IL4R, IL6, IL6R, IL6ST, IL7R, IL9R, IRAK1, IRAK3, IRAK4, IRF1, IRF3, IRF4, IRF7, IRF9, ISG15, ITGAL, ITGAM, ITGAX, ITGB2, ITGB7, ITK, ITPR3, JAK1, JAK2, JAK3, JAML, JUN, JUNB, KDM6B, KLRC1, KLRK1, KPNB1, KRAS, LAG3, LAMP1, LAMP2, LAMP3, LANCL1, LAT, LAT2, LCN2, LCP1, LCP2, LDHB, LGALS3, LIF, LILRA3, LILRA5, LILRA6, LILRB2, LIMK2, LITAF, LRG1, LRRK2, LTA4H, LTB, LTBR, LTF, LYN, MAF, MAFB, MAP1LC3A, MAP2K2, MAP2K3, MAP2K4, MAP2K7, MAP3K1, MAP3K3, MAP3K5, MAP3K7, MAP3K8, MAPK1, MAPK13, MAPK14, MAPK8, MAPK9, MAPKAPK2, MARCKS, MARCO, MAVS, MCL1, MDFIC, MEFV, MGAM, MIF, MKNK1, MLKL, MME, MRC1, MRPS7, MS4A1, MS4A4A, MS4A7, MSRA, MT2A, MTOR, MVP, MX1, MYC, MYD88, NAE1, NAMPT, NCF1, NCF2, NCF4, NCR1, NDUFS8, NEO1, NEU1, NFAT5, NFATC1, NFATC2, NFATC3, NFE2L2, NFKB1, NFKB2, NGLY1, NKG7, NLRC4, NLRC5, NLRP1, NLRP3, NMT1, NOD2, NOS2, NOTCH1, NOX1, NPC2, NRAS, NRDE2, NT5E, NTNG2, OAS1, OAS2, OAS3, OASL, OAZ1, OS9, OSM, P2RX7, PAK1, PANX1, PARP1, PARP9, PDCD1LG2, PDHB, PECAM1, PELI1, PELI2, PFKFB3, PIK3C3, PIK3CA, PIK3CB, PIK3CD, PIK3CG, PIK3R4, PIK3R5, PIK3R6, PLAT, PLAU, PLAUR, PLCG1, PLCG2, PLEK, PLEKHA1, PLIN4, PPIA, PRCP, PRDM1, PRF1, PRKCA, PRKCD, PRKCSH, PSAP, PSEN1, PSMB10, PSMB8, PSMB9, PSTPIP1, PTGER2, PTGER4, PTGS2, PTK2B, PTPN4, PTPN6, PTPRC, PXN, PYCARD, RAB31, RAB5C, RAB7A, RAC2, RACK1, RAF1, RASGRP1, RASGRP4, RB1CC1, RBCK1, RBPJ, REL, RELA, RELB, RGMA, RHOG, RIGI, RIPK1, RIPK2, RIPK3, RNASEL, RNF114, RNF135, RNF31, RPS6KA1, RPS6KA3, RPS6KB1, RSAD2, RUNX3, S100A12, SAMHD1, SCARB2, SDHA, SELE, SELL, SEM1, SERPINA1, SH2D1A, SIGIRR, SIGLEC5, SIRPA, SLC11A1, SLC2A3, SMAD3, SMAD4, SMAD5, SOCS1, SOCS3, SOD1, SOD2, SORT1, SP1, SP100, SPI1, SPIB, SSR1, STAT1, STAT2, STAT3, STAT4, STAT5A, STAT5B, STAT6, STING1, STK11IP, STRAP, STT3B, SUGT1, SYK, TAB2, TANK, TAP1, TAP2, TBK1, TBP, TBX21, TBXAS1, TCIRG1, TCN2, TGFB1, TGFB2, TGFBR2, THBS1, THOP1, TIFA, TIMP2, TLN1, TLR1, TLR2, TLR4, TLR5, TLR6, TLR7, TLR8, TLR9, TMEM140, TMPRSS2, TNF, TNFRSF10B, TNFRSF18, TNFRSF1A, TNFRSF25, TNFRSF4, TNFRSF9, TNFSF10, TNFSF13B, TNFSF18, TNFSF9, TOLLIP, TPP1, TRAF2, TRAF3, TRAF6, TRAM1, TRIM21, TRIM22, TRIM25, TRIM33, TRIM5, TRIM56, TRIM6, TXN, TXNIP, TYK2, TYROBP, UBA52, UBE2L6, UBE2N, ULK1, ULK2, VAMP3, VEGFA, VRK3, VSIR, VWF, WAS, WIPI1, XBP1, YWHAQ, ZAP70, ZBP1

Column: Table_3.XLSX-Table_S3-Unnamed_6
Genes (6): CD59, CFLAR, CREBBP, CXCR1, NOTCH1, PIK3CD

Column: Table_3.XLSX-Table_S3-Unnamed_15
Genes (6): CCR2, GZMA, HLA-A, LTF, NCF4, SERPINA1
